Source: Rummagene, which extracts columns of genes from supplementary tables. Genes are given as human symbols even where the study used another organism, and not in the table's order.

Genes (13): CYP11B1, CYP11B2, CYP17A1, CYP21A2, FDX1, GPER1, HSD11B2, NR3C1, NR3C2, PGR, PGRMC1, PGRMC2, PIBF1
Column: 41598_2021_Article_88508.nxml--Gene
Caption: assay on demand primers or primers and probes from the Roche library (Tables 1, **2**)  Human assay on demand primers (Applied Biosystems) used in Real-time PCRPIBF1NR3C1NR3C2NR3C3PGRMC1PGRMC2GPER1CYP17A1CYP21A2CYP11B1CYP11B2HSD11B2StARFDX1

Paper: PMC8102502
